Gene lists read by software from the paper's tables and supplementary files (Rummagene). Names were converted to human gene symbols, whatever the organism studied; row order is not kept.

Genes (12): P2RY12, ITGA2B, APOA4, CD36, AGT, AKT2, CRP, HMGCR, VEGFA, NOS3, IGF2, GCK
Column: 1752-0509-4-124.nxml--T1DM
Caption: or genes, respectively. The procedure was employed to predict novel disease genes for T1DM, T**2**  Causal genes predicted for T1DM, T2DM and obesity and supporting literature referenced by PubMed identifiersGeneAGTR1APOA2APOA4APOBCRPGCGGCKGNAI2HNF1AIGF2ITGA2BLCATLDLRNR3C2P2RY12RYR2SSTR5XDH

Genes (20): PON1, ADRB1, APOE, IRS2, SOD1, PROC, REN, CD44, PAX6, ABCC8, ITGA2B, APOA4, IL2, ENPP1, LDLR, CBS, IGF1, RYR2, APOA1, HGF
Column: 1752-0509-4-124.nxml--Obesity

Genes (18): APOA2, P2RY12, CRP, LCAT, APOA4, ITGA2B, GCK, IGF2, NR3C2, GNAI2, SSTR5, APOB, LDLR, AGTR1, XDH, GCG, RYR2, HNF1A
Column: 1752-0509-4-124.nxml--Unnamed_4

Paper: PMC2946303
